Paper: PMC5045215
Gene lists read by software from the paper's tables and supplementary files (Rummagene). Names were converted to human gene symbols, whatever the organism studied; row order is not kept.

Column: pgen.1006334.s018.xlsx-p53_pathway-S10_Table_Gene_set_enrichment_analysis_GSEA_for_p53_and_MYC_pathways_Related_to_Figure_10B
Caption: Fig 10B and 10C and **S10 Table**  Gene set enrichment analysis (GSEA) for p53 and MYC pathways.Heatmap showing fold change in gene expression data derived from RNA-seq of 181 p53 pathway genes identified through GSEA for Dnmt3a+/- PTCL and Dnmt3aΔ/Δ PTCL relative to CD8+ controls. Data is presented in graphical form in Fig 10B.(XLSX)  Click here for additional data file
Genes (179): ABAT ABCC5 ABHD4 ACVR1B ADA AEN AK1 ANKRA2 APAF1 APP ATF3 BAIAP2 BAK1 BAX BLCAP BMP2 BTG1 BTG2 CASP1 CCND2 CCND3 CCNG1 CCNK CCP110 CD81 CD82 CDH13 CDK5R1 CDKN1A CDKN2A CDKN2AIP CDKN2B CEBPA CGRRF1 COQ8A CSRNP2 CTSD CTSF CYFIP2 DCXR DDB2 DDIT3 DDIT4 DEF6 DGKA DNTTIP2 DRAM1 EI24 ELP1 EPHA2 EPHX1 EPS8L2 ERCC5 F2R FAM162A FAS FBXW7 FDXR FGF13 FOS FOXO3 GADD45A GLS2 GM2A H2AC25 H2AJ HBEGF HDAC3 HEXIM1 HINT1 HMOX1 HRAS HSPA4L IER3 IER5 IFI30 IL1A INHBB IP6K2 IRAG2 ISCU ITGB4 JUN KIF13B KLF4 KLK8 LDHB LIF MAPKAPK3 MDM2 MKNK2 MXD1 NDRG1 NINJ1 NOL8 NOTCH1 NUDT15 NUPR1 OSGIN1 PCNA PDGFA PERP PHLDA3 PITPNC1 PLK2 PLK3 PLXNB2 PMM1 POLH POM121 PPM1D PPP1R15A PRKAB1 PROCR PTPN14 PTPRE RAD51C RAD9A RALGDS RAP2B RB1 RCHY1 RETSAT RGS16 RHBDF2 RNF19B RPL18 RPL36 RPS12 RPS27L RRAD RRP8 RXRA S100A10 S100A4 SAT1 SDC1 SEC61A1 SERPINB5 SERTAD3 SESN1 SLC19A2 SLC35D1 SLC3A2 SLC7A11 SOCS1 SP1 SPHK1 ST14 STEAP3 STOM TAP1 TAX1BP3 TCHH TCN2 TGFA TGFB1 TM4SF1 TM7SF3 TNFSF9 TNNI1 TOB1 TPRKB TRAF4 TRAFD1 TRIAP1 TRIB3 TSC22D1 TSPYL2 TXNIP UPP1 VAMP8 VDR VWA5A WWP1 XPC ZBTB16 ZFP36L1 ZMAT3
